Gene lists read by software from the paper's tables and supplementary files (Rummagene). Names were converted to human gene symbols, whatever the organism studied; row order is not kept.

Genes (15): APOA1 MKRN2 ADI1 SSH3 RND2 NT5C KDM2B ACD EIPR1 ATOX1 MFNG FADD TMEM259 LIMK1 TNFRSF25
Column: Table_1.DOCX-0-基因名字_Gene_name
Caption: gene prediction was conducted using miRanda3, PITA4, and RNAhybrid5, which identified 167 target genes (**Supplementary Table S1**)  Click here for additional data file

Genes (13): WDR4 ADCY7 CTNS ILK CRP HAGH UBALD2 SLC46A1 IGFBP4 STARD3 INHBA MXRA8 SYK
Column: Table_1.DOCX-1-基因名字_Gene_name
Caption: gene prediction was conducted using miRanda3, PITA4, and RNAhybrid5, which identified 167 target genes (**Supplementary Table S1**)  Click here for additional data file

Genes (25): LRFN1 MIDN PDIA5 BCORL1 CEND1 IL17RE TRIM8 SPINDOC TACR2 TMEM109 RIPK4 CDHR5 IQSEC2 TBC1D10C MST1 MTMR1 IRAK1 DEAF1 COLGALT1 SART1 CCR1 LTO1 CHCHD4 PDZD4 NAP1L4
Column: Table_1.DOCX-2-基因名字_Gene_name; Table_12.DOCX-0-基因名字_Gene_name
Caption: gene prediction was conducted using miRanda3, PITA4, and RNAhybrid5, which identified 167 target genes (**Supplementary Table S1**)  Click here for additional data file

Genes (25): FBXL16 CLU ENSA CFAP73 TRAPPC9 ZNF7 ELMOD3 TRPC4AP CAPN15 CHI3L2 SDK1 PVRIG GDAP1L1 PRKDC WDR90 PIGQ SPNS1 SEMA4D PHKG1 GNAZ RABEP2 BIN3 STARD7 TRIM55 TANGO2
Column: Table_1.DOCX-3-基因名字_Gene_name
Caption: gene prediction was conducted using miRanda3, PITA4, and RNAhybrid5, which identified 167 target genes (**Supplementary Table S1**)  Click here for additional data file

Genes (10): RABL6 RND2 NFYC CHRM1 TBC1D17 TCL1B SYT3 WDR5 PEF1 SDHAF1
Column: Table_1.DOCX-4-基因名字_Gene_name
Caption: gene prediction was conducted using miRanda3, PITA4, and RNAhybrid5, which identified 167 target genes (**Supplementary Table S1**)  Click here for additional data file

Paper: PMC9832332
